Paper: PMC10748595
Gene lists read by software from the paper's tables and supplementary files (Rummagene). Names were converted to human gene symbols, whatever the organism studied; row order is not kept.

Column: Table_1.docx-0-Unnamed_0
Caption: Illumina MiSeq (San Diego, CA). A full list of genes sequenced is provided in **Supplementary Table 1**  Click here for additional data file
Genes (22): ABCD1, AIMP1, ALS2, AMPD2, AP4B1, AP4E1, AP4M1, AP4S1, AP5Z1, ARL6IP1, ARSA, ARSI, ATL1, ATP1A2, B4GALNT1, BICD2, BSCL2, C19orf12, CACNA1A, CACNA1S, CCT5, MTRFR

Column: Table_1.docx-0-Unnamed_4
Caption: Illumina MiSeq (San Diego, CA). A full list of genes sequenced is provided in **Supplementary Table 1**  Click here for additional data file
Genes (22): CLCN1, CLCN2, CYP2U1, CYP7B1, DDHD1, DDHD2, EIF2B1, EIF2B2, EIF2B3, EIF2B4, EIF2B5, ENTPD1, ERLIN1, ERLIN2, FA2H, FLRT1, GAD1, GALC, GBA2, GJC2, GRID2, HYCC1

Column: Table_1.docx-0-Unnamed_8
Caption: Illumina MiSeq (San Diego, CA). A full list of genes sequenced is provided in **Supplementary Table 1**  Click here for additional data file
Genes (21): HINT1, HSPD1, HSPG2, KCNK18, KIF1A, KIF1C, KIF5A, L1CAM, LMNB1, LYST, MAG, NIPA1, NOTCH3, NT5C2, PDGFRB, PGAP1, PLP1, PNPLA6, POLR3A, POLR3B, PSAP

Column: Table_1.docx-0-Unnamed_12
Caption: Illumina MiSeq (San Diego, CA). A full list of genes sequenced is provided in **Supplementary Table 1**  Click here for additional data file
Genes (23): RAB3GAP2, REEP1, REEP2, RTN2, SCN1A, SLC16A2, SLC33A1, SPART, SPAST, SPG11, SPG21, SPG7, SYNE1, TECPR2, TFG, TREX1, TUBB4A, USP8, VPS37A, WDR48, ZFR, ZFYVE26, ZFYVE27
